Source: Rummagene, which extracts columns of genes from supplementary tables. Genes are given as human symbols even where the study used another organism, and not in the table's order.

Genes (1184): ABCA12, ABCF1, ABHD17B, ACAA1, ACAA2, ACACA, ACAD9, ACADM, ACADVL, ACAT1, ACAT2, ACHE, ACO2, ACOT13, ACP1, ACP2, ACP6, ACSBG1, ACSF2, ACSL1, ACSL3, ACTB, ACTBL2, ACTC1, ACTG1, ACTN1, ACTN4, ACTR1B, ADAM10, ADAM17, ADAM9, ADAMTS5, ADAMTS9, ADCY3, ADGRF1, ADGRG3, ADGRV1, ADH5, ADPGK, ADPRS, ADRM1, AEBP2, AFDN, AFG3L2, AGFG1, AGR2, AGTPBP1, AHI1, AHNAK, AIFM1, AIP, AK2, AK4, AKAP12, AKR1B1, ALCAM, ALDH18A1, ALDH1A3, ALDH2, ALDH6A1, ALDH7A1, ALDH9A1, ALDOA, ALG9, ALMS1, ALYREF, ANK2, ANKHD1, ANKS1B, ANO3, ANP32A, ANP32E, ANXA1, ANXA11, ANXA2, ANXA3, ANXA4, ANXA5, APMAP, APP, APRT, ARCN1, ARF1, ARF4, ARF6, ARHGEF26, ARID1B, ARK2N, ARPC1B, ARSB, ARSD, ASAH1, ASCC3, ASPH, ATIC, ATP1A1, ATP1A2, ATP1B1, ATP1B3, ATP2A2, ATP2C1, ATP5F1A, ATP5F1B, ATP5F1C, ATP5F1D, ATP5ME, ATP5PB, ATP5PD, ATP5PO, ATP6AP1, ATP6V1A, ATP6V1B2, AVPR2, BAG6, BANF1, BCKDHB, BCKDK, BCL9, BDH1, BEND3, BID, BLTP1, BMS1, BOLA2, BOLA3, BPIFB6, BRD4, BSG, BTF3, BTF3L4, CALM1, CALR, CALU, CAND1, CANX, CAP1, CAPNS1, CAPRIN1, CAPZA1, CAPZA2, CAST, CAT, CAVIN1, CBR1, CBX1, CBX5, CCDC47, CCT2, CCT3, CCT4, CCT5, CCT6A, CCT7, CCT8, CD151, CD276, CD2AP, CD40, CD44, CD47, CD59, CD74, CD9, CD96, CDC50A, CDC50B, CDCP1, CDH1, CDKN2AIP, CDS2, CDV3, CEACAM1, CELF1, CEMIP2, CEP97, CETP, CFL1, CFTR, CHCHD10, CHCHD2, CHCHD3, CHCHD4, CIRBP, CKAP4, CLCA2, CLEC17A, CLIC1, CLINT1, CLMN, CLPTM1, CLPX, CLTB, CLTC, CMPK1, CNNM2, CNP, CNPY2, COG2, COL18A1, COL22A1, COLGALT1, COMT, COPA, COPE, CORO1C, CORO2B, COTL1, COX17, COX5A, COX5B, COX6B1, COX7A2, CPD, CPNE1, CPOX, CPSF6, CPSF7, CPVL, CREG1, CRELD1, CRELD2, CROT, CRTAP, CRYZ, CSDE1, CSE1L, CSGALNACT2, CSNK2A2, CSRP1, CTBP1, CTBS, CTNNA1, CTNNB1, CTNND1, CTR9, CTSA, CTSB, CTSC, CTSD, CTSH, CTSL, CTSV, CTSZ, CTTN, CUL4A, CXXC5, CYB5A, CYB5B, CYB5R3, CYCS, CYP4F12, DAZAP1, DBN1, DBNDD2, DBNL, DCAF6, DCBLD2, DCPS, DCTN1, DCTN2, DCTN3, DCTN6, DDB1, DDOST, DDRGK1, DDX39B, DDX46, DDX5, DECR1, DHRS4, DHX36, DHX9, DISP1, DLD, DLG3, DLST, DNAI7, DNAJA2, DNAJC10, DNAJC19, DNAJC3, DPP7, DR1, DSC2, DSG2, DST, DTYMK, DUT, DYNC1H1, DYNC1I2, DYSF, ECE2, ECH1, ECI1, ECPAS, EDC4, EDF1, EDIL3, EEF1A1, EEF1D, EEF1G, EEF2, EFEMP1, EFNA5, EGFLAM, EGFR, EHBP1L1, EIF1AY, EIF2A, EIF2AK3, EIF3D, EIF3F, EIF3G, EIF3I, EIF3J, EIF4A1, EIF5A, EIF6, ELAVL1, EMC1, EMC10, EMCN, EMD, EML6, ENO1, EPB41L1, EPB41L2, EPB41L3, EPCAM, EPRS1, EPS15, EPS8, ERAP2, ERBB2, ERGIC1, ERH, ERMP1, ERO1A, ERP29, ERP44, ESD, ESR1, ETFA, ETFB, ETHE1, EZR, F11R, F3, FAF2, FAM114A2, FAM174A, FAM187B, FAM3C, FANCL, FARSA, FASN, FEN1, FH, FKBP3, FKBP4, FKBP9, FLNA, FLNB, FLOT1, FLOT2, FLT4, FNBP4, FPR1, FTL, FUBP1, FUBP3, FUS, FXR1, G3BP1, GAA, GALNT2, GALNT3, GALNT8, GANAB, GAPDH, GARIN2, GATA5, GATD3, GBA1, GCDH, GCSH, GDI2, GEM, GFM1, GGH, GLB1, GLB1L3, GLG1, GLRX3, GLT8D2, GLUD1, GMFB, GMPS, GNAI2, GNB1, GNB2, GNB4, GNL3, GNS, GOLGA5, GOLM1, GOSR2, GOT2, GP2, GP5, GPD2, GPI, GPRC5A, GRB7, GRIK5, GRN, GSK3B, GSN, GSR, GSTP1, GTPBP1, H1-4, H6PD, HACD1, HADH, HADHA, HADHB, HCFC1, HCN1, HDGF, HDLBP, HEATR3, HECW2, HERC5, HEXA, HEXB, HINT1, HINT3, HIP1R, HK1, HLA-C, HLA-DPB1, HLA-DQB2, HLA-DRA, HLA-DRB1, HMGA1, HMGB1, HMGB3, HMGCS1, HMOX2, HNRNPA0, HNRNPA1, HNRNPA2B1, HNRNPA3, HNRNPAB, HNRNPC, HNRNPD, HNRNPDL, HNRNPF, HNRNPH1, HNRNPH2, HNRNPK, HNRNPL, HNRNPM, HNRNPU, HNRNPUL1, HNRNPUL2, HPRT1, HSD17B10, HSD17B12, HSD17B4, HSDL2, HSP90AA1, HSP90AB1, HSP90B1, HSPA13, HSPA1A, HSPA2, HSPA4, HSPA5, HSPA8, HSPA9, HSPB1, HSPD1, HSPE1, HSPG2, HSPH1, HTATIP2, HTATSF1, HTRA2, HUWE1, HYAL2, HYOU1, IAH1, IARS1, ICAM1, IDH1, IDH2, IDH3A, IDH3B, IDH3G, IDS, IFNL1, IFT46, IGF2BP3, IGF2R, IGFBP3, IGFBP7, IKBIP, IL18, IL23R, ILF2, ILF3, ILKAP, IMMT, IMPDH2, INF2, IQGAP1, IRF2BP2, ISCA2, ISCU, ITGA1, ITGA2, ITGA3, ITGA6, ITGA8, ITGAV, ITGB1, ITGB3, ITGB4, ITGB5, ITGB6, JUP, KARS1, KCMF1, KCNK6, KDR, KHSRP, KIAA0319L, KLF10, KLK6, KNTC1, KRT17, KRT18, KRT19, KRT8, KTN1, L1CAM, LACTB2, LAMA3, LAMA4, LAMA5, LAMB1, LAMB2, LAMB3, LAMC1, LAMC2, LAMP1, LAMP2, LAMTOR4, LBR, LCN2, LCP1, LDHA, LDHB, LEO1, LETM1, LGALS1, LGALS3BP, LGI3, LGMN, LHCGR, LILRB3, LIN7C, LMAN1, LMF2, LMNA, LMNB1, LOC102724594, LONP1, LRP1, LRPAP1, LRPPRC, LRRC59, LRRFIP1, LTA4H, LUC7L3, LY75, M6PR, MAGED2, MAK, MAN2B1, MANF, MAOB, MAP3K19, MAP4, MAPK1, MAPRE1, MARCKS, MARCKSL1, MASTL, MAT2A, MAT2B, MATR3, MB, MBP, MC3R, MCCC2, MCM2, MCM3, MCM4, MCM6, MCM7, MDGA1, MDGA2, MDH1, MDH2, MED12, MED17, MEGF8, MELTF, MESD, MET, METAP1, MICA, MIF, MIX23, MLEC, MMS22L, MMUT, MPST, MPZL2, MRPL12, MRPL18, MRPL2, MRPL49, MRPL9, MRPS16, MRPS22, MRPS28, MST1R, MT1HL1, MTAP, MTDH, MTHFD1, MTPN, MUC5AC, MVP, MYADM, MYH14, MYH9, MYL12B, MYL6, MYOF, N4BP1, NAA10, NACA, NAE1, NAMPT, NANS, NAPA, NAPRT, NASP, NBL1, NCAM1, NCEH1, NCLN, NCSTN, NDUFA8, NDUFB10, NDUFS2, NDUFS6, NFU1, NFXL1, NHERF1, NIPBL, NIPSNAP1, NIT2, NLN, NLRP4, NME1, NME2, NNT, NOLC1, NOMO3, NONO, NOS2, NPAS2, NPC1, NPC1L1, NPC2, NPM1, NPTN, NQO2, NSDHL, NSF, NSUN2, NT5E, NTRK2, NUCB2, NUCKS1, NUCLEOLIN, NUDC, NUFIP2, NUTF2, OAT, OCIAD1, ODR4, OGDH, OLA1, OPA1, OR2Z1, OR9A2, OSBPL8, OSMR, OXCT1, P2RX4, P3H1, P4HA1, P4HA2, P4HB, P4HTM, PA2G4, PABPC1, PABPN1, PACS1, PAF1, PAFAH1B3, PARD6B, PARP15, PATJ, PBXIP1, PC, PCBD1, PCBP1, PCBP2, PCDH15, PCDHA2, PCDHB5, PCNA, PDCD4, PDHB, PDHX, PDIA3, PDIA4, PDIA6, PDLIM7, PEA15, PEAK1, PFKP, PFN1, PGAM5, PGAP3, PGD, PGK1, PGK2, PGLS, PGRMC1, PHB1, PHB2, PHF5A, PICALM, PIGT, PIKFYVE, PITPNB, PITPNM2, PKHD1, PKM, PKP1, PLAUR, PLBD2, PLIN3, PLOD2, PLOD3, PLS1, PLXNA4, PLXNB2, PLXNC1, PMPCB, PNPT1, POFUT1, POGLUT3, POLE3, POLG, POLR2B, PON2, POR, POTEJ, PPIA, PPIB, PPL, PPP1R11, PPP1R12A, PPP1R14C, PPP1R21, PPP2CB, PPP2R1A, PPP2R3A, PPP4R2, PPT1, PRDX1, PRDX2, PRDX4, PRDX5, PRDX6, PRKCSH, PRKDC, PRPF19, PRPF38B, PRPF8, PRPS2, PRRC1, PRRC2A, PRRC2B, PSAP, PSIP1, PSMA1, PSMA2, PSMA3, PSMA5, PSMA6, PSMA7, PSMB2, PSMB6, PSMB9, PSMC2, PSMC3, PSMC4, PSMC5, PSMC6, PSMD2, PSMD3, PSMD4, PSME1, PSME2, PTBP1, PTGS2, PTMA, PTPN14, PTPN5, PTPRJ, PTPRK, PTRH1, PTRH2, PVR, PYCR1, PYCR2, PYGB, RAB11A, RAB5A, RAB5C, RAB6A, RAB6C, RACK1, RALA, RALB, RALY, RANBP2, RANBP3, RAP1B, RBBP4, RBBP7, RBM3, RBM4, RCC2, RCN1, RCN2, RDH11, REXO2, RHOG, RHOT2, RICTOR, RIDA, RIF1, RNASEH2B, RNASET2, RNF149, RNF185, RNH1, RNMT, RNPEP, ROR1, RP1, RPA3, RPL10A, RPL11, RPL12, RPL13A, RPL14, RPL17, RPL18, RPL21, RPL22, RPL23, RPL26, RPL27A, RPL3, RPL30, RPL37A, RPL4, RPL5, RPL6, RPL7A, RPL8, RPL9, RPLP0, RPLP1, RPLP2, RPN1, RPN2, RPS10, RPS11, RPS12, RPS14, RPS21, RPS23, RPS3, RPS3A, RPS4X, RPS5, RPS6, RPS6KA1, RPS7, RPS8, RPSA, RRAS, RRBP1, RSF1, RTCB, RTN3, RTN4, RTTN, RUVBL1, RUVBL2, RYBP, S100A10, S100A11, S100A14, S100A6, SAE1, SAMM50, SARNP, SBDS, SCAMP1, SCAMP2, SCARB1, SCCPDH, SCD, SCN3B, SCP2, SCRN1, SDF2, SDF2L1, SDF4, SDHA, SEC62, SECISBP2, SEL1L, SEL1L2, SEL1L3, SELPLG, SEMA4B, SEMA7A, SENP6, SERBP1, SERPINA1, SERPINA3, SERPINB5, SERPINF2, SERPING1, SET, SF3A1, SF3A3, SF3B2, SF3B3, SFN, SH3BGRL3, SHMT2, SIDT1, SIGLEC1, SIX6, SLC12A2, SLC22A3, SLC25A5, SLC3A2, SLC44A1, SLITRK1, SLMAP, SMS, SMYD1, SNCA, SND1, SNRPC, SNRPD2, SNRPD3, SNRPE, SNTG1, SNX27, SOD1, SOD2, SOD3, SPATA16, SPCS2, SPEN, SPINT2, SPOCK2, SPTAN1, SPTBN1, SPTLC1, SQOR, SRP14, SRP19, SRP68, SRPK1, SRSF1, SRSF11, SRSF5, SRSF9, SSB, SSBP1, SSBP2, SSR2, SSR4, SSRP1, ST14, STAU1, STC1, STIL, STIM1, STIP1, STOML2, STT3A, STT3B, STX5, STX7, STXBP3, SUB1, SUCLG1, SUCLG2, SUGT1, SUMF1, SUN2, SYNCRIP, SYNJ2BP, SYNM, SYT13, TACC1, TACSTD2, TAF15, TAGLN2, TAPBP, TARDBP, TBCB, TBL1XR1, TCF7L2, TCP1, TENM3, TFR2, TFRC, TGFB1, TGM2, TGS1, THBS1, TIA1, TIAL1, TIMM9, TIMP1, TJP2, TKT, TLN1, TM2D2, TMED10, TMED4, TMED9, TMEFF2, TMEM129, TMEM131L, TMEM263, TMEM71, TMPO, TMX1, TMX3, TNIK, TNRC6B, TOMM34, TOMM40, TOMM70, TOP3A, TOR1AIP1, TOR1AIP2, TOR4A, TPBG, TPD52, TPD52L1, TPD52L2, TPI1, TPP1, TPP2, TPR, TPT1, TRAP1, TRIB2, TRIM28, TRIO, TRMT10C, TRMT1L, TSC22D1, TSC22D2, TSFM, TSNAX, TST, TTBK2, TTC17, TTC28, TTN, TTYH3, TUBA1B, TUBA1C, TUBA4A, TUBB, TUBB4A, TUBB4B, TUFM, TXN, TXNDC12, TXNDC15, TXNDC17, TXNDC5, TXNL1, TXNRD1, U2AF2, UBA1, UBA2, UBAP2L, UBE2I, UBE2L3, UBE2Q1, UBE4A, UBLCP1, UBN2, UBQLN2, UBXN4, UFD1, UGGT1, UGT1A6, UQCRB, UQCRC1, UQCRC2, UQCRH, USO1, VARS1, VCL, VCP, VDAC1, VDAC2, VDAC3, VIM, VTCN1, VWA1, WASL, WDR1, WDR59, WFDC2, WIPF1, XPO6, XRCC5, XRCC6, YBX1, YIPF2, YIPF5, YTHDF1, YWHAB, YWHAG, YWHAH, YWHAZ, ZC3H11D, ZFHX3, ZMYND8, ZNF346, ZNF438, ZNF501, ZNF518B, ZPR1, ZYX
Column: mmc6.xlsx-Control_1-Gene
Caption: Supplementary File 6

Genes (1338): ABCA12, ABCA13, ABCA2, ABCC11, ACAA1, ACAA2, ACAD9, ACADM, ACADVL, ACAT1, ACAT2, ACE, ACE2, ACO2, ACOT13, ACP1, ACP2, ACSF2, ACSM2B, ACTB, ACTBL2, ACTC1, ACTG1, ACTN1, ACTN4, ADA2, ADAM10, ADAM15, ADAM29, ADAM9, ADAMTSL1, ADCY10, ADGRF1, ADGRG1, ADGRL4, ADGRV1, ADH5, ADNP, ADPGK, ADRM1, AEBP2, AFDN, AFF4, AGFG1, AGR2, AGRN, AHNAK, AIFM1, AIP, AK2, AK4, AKR1A1, AKR1B1, ALCAM, ALDH18A1, ALDH1A3, ALDH1L1, ALDH2, ALDH6A1, ALDH7A1, ALDOA, ALDOC, ALYREF, AMPD3, ANAPC1, ANKH, ANP32A, ANXA1, ANXA11, ANXA2, ANXA3, ANXA4, ANXA5, APBB2, APC, APEX1, APMAP, APP, APPL2, APRT, ARAP2, ARF4, ARF6, ARHGAP12, ARHGAP31, ARHGDIA, ARHGDIB, ARHGEF28, ARIH1, ARK2N, ARMCX3, ARPC1B, ARRB1, ARSB, ARSL, ASAH1, ASH1L, ASPH, ASXL2, ATIC, ATP13A3, ATP1A1, ATP1B1, ATP1B3, ATP2A2, ATP2C1, ATP5F1A, ATP5F1B, ATP5F1C, ATP5F1D, ATP5ME, ATP5PB, ATP5PD, ATP5PF, ATP5PO, ATP6AP1, ATP6V1B2, ATXN7L3, B2M, B3GALT2, B3GNT2, B4GALNT3, BACC1, BANF1, BBS2, BCKDHB, BCKDK, BCL7A, BCL9L, BDH1, BECN2, BIRC6, BLTP1, BLVRB, BMP10, BOLA2, BOLA3, BSG, BTAF1, BTF3, BTF3L4, C1QBP, C2CD5, CACNA1E, CACNA2D2, CALCR, CALHM6, CALM1, CALR, CALU, CANX, CAP1, CAPG, CAPRIN1, CAPZA1, CARMIL2, CARMIL3, CAST, CAT, CATSPERG, CBR1, CBX1, CBX3, CBX5, CCDC14, CCDC178, CCDC25, CCDC47, CCDC6, CCDC88A, CCNL1, CCT2, CCT3, CCT4, CCT5, CCT6A, CCT7, CCT8, CD151, CD19, CD276, CD2AP, CD40, CD44, CD47, CD59, CD74, CDC25A, CDC42, CDC45, CDC50B, CDCP1, CDH1, CDKN2AIP, CDV3, CDX1, CEACAM1, CEBPZ, CELF1, CEMIP2, CEP162, CEP76, CFL1, CHCHD2, CHCHD3, CHCHD4, CHD3, CHD7, CHMP4B, CHRD, CHRNG, CHST8, CIRBP, CKAP2L, CKAP4, CLEC10A, CLIC1, CLINT1, CLMN, CLPTM1, CLPX, CLTB, CLTC, CMC1, CMPK1, CNBP, CNDP2, CNPY2, COL6A3, COLEC12, COMT, CORO1A, COTL1, COX17, COX5A, COX5B, COX6A1, COX6B1, COX7A2, CPD, CPT1A, CPVL, CREG1, CRELD1, CRELD2, CRNKL1, CRTAP, CRYZ, CSE1L, CSNK2A1, CSRP1, CSTB, CSTF2, CTBP1, CTBS, CTIF, CTNNA1, CTNNB1, CTNNBIP1, CTNND1, CTSA, CTSB, CTSC, CTSD, CTSL, CTSV, CTSZ, CTTN, CYB5A, CYB5B, CYB5R3, DAZAP1, DBI, DBN1, DBNDD2, DBNL, DCAF6, DCTN2, DCTN3, DCTN6, DDB1, DDIAS, DDOST, DDRGK1, DDX10, DDX17, DDX39A, DDX3Y, DDX46, DECR1, DEPDC7, DHRS4, DHX36, DIO1, DIP2B, DISP3, DLD, DLST, DMXL1, DNAH10, DNAH8, DNAI1, DNAJA2, DNAJB11, DNAJC3, DNAJC8, DOCK9, DPP7, DR1, DRD1, DSC2, DSEL, DSG2, DSG4, DTYMK, DUT, DYNC1I2, DYNC2I1, DYRK1B, EBP, ECH1, ECHS1, ECI1, EDC4, EDF1, EEF1A1, EEF1A2, EEF1B2, EEF1D, EEF2, EFNA5, EGR2, EHMT1, EIF1AY, EIF2A, EIF2S1, EIF3B, EIF3I, EIF3J, EIF4A3, EIF4H, EIF5A, EIF6, ELAVL1, ELP1, EMC1, EMC10, ENO1, ENSA, EPB41L1, EPB41L2, EPB41L3, EPCAM, EPDR1, EPHA3, EPS15L1, EPS8, ERAP2, ERBB2, ERBB4, ERCC6L2, ERG, ERH, ERLIN1, ERMP1, ERO1A, ERP29, ERV3-1, ERVW-1, ETFA, ETFB, ETHE1, ETV3L, EWSR1, EXOC1, EZR, F11R, F3, FABP5, FAF2, FAM114A2, FAM135B, FAM3C, FAM50A, FANCI, FARSA, FASN, FAT1, FDXR, FGD4, FH, FHOD1, FHOD3, FKBP1A, FKBP2, FKBP3, FKBP4, FKBP9, FLNA, FLNB, FLOT2, FOXM1, FRMPD1, FSCN1, FSD1, FSIP2, FTL, FUBP1, FUS, G3BP1, GAA, GABRG1, GALNT13, GALNT2, GANAB, GAPDH, GARIN4, GATD1, GATD3, GBA1, GCDH, GCSH, GDF9, GDI2, GFM1, GGH, GLB1, GLG1, GLUD1, GMPS, GNAI2, GNB1, GNB2, GNB4, GNG12, GNL3, GNS, GOLGA6L10, GOLM1, GOSR2, GOT2, GPD2, GPI, GPN2, GPRC5A, GRB7, GREB1L, GRID2, GRN, GSK3B, GSN, GSR, GSTP1, GSTT2, GUCY2D, H1-4, H2AC11, H2AC4, H2AZ1, H2BC11, H2BC12, H3C1, H4C1, HADH, HADHA, HADHB, HCLS1, HDAC4, HDGF, HDLBP, HEATR6, HECTD4, HEG1, HELQ, HES2, HEXB, HIBADH, HINT1, HINT2, HIP1R, HIRA, HK1, HLA-A, HLA-B, HLA-C, HLA-DRA, HLA-DRB1, HMGA1, HMGB1, HMGB3, HMGCS1, HMMR, HMOX2, HNRNPA0, HNRNPA1, HNRNPA2B1, HNRNPA3, HNRNPAB, HNRNPC, HNRNPD, HNRNPDL, HNRNPF, HNRNPH1, HNRNPH3, HNRNPK, HNRNPL, HNRNPM, HNRNPU, HNRNPUL1, HNRNPUL2, HOOK1, HOXD4, HSD17B10, HSD17B4, HSDL2, HSP90AA1, HSP90AB1, HSP90B1, HSPA13, HSPA1A, HSPA4, HSPA5, HSPA8, HSPA9, HSPB1, HSPB9, HSPD1, HSPE1, HSPG2, HSPH1, HTATIP2, HTATSF1, HTRA2, HYAL2, HYOU1, ICAM1, ICAM4, IDH2, IDH3A, IDH3B, IDH3G, IDUA, IFI16, IGF2BP2, IGF2R, IGFBP3, IGFBP7, IGLL5, IGSF22, IKBIP, IL18, IL1A, ILF2, ILF3, IMMT, IMPDH2, INF2, INSIG1, INVS, ISCA2, ISCU, ITGA1, ITGA2, ITGA3, ITGA6, ITGAV, ITGB1, ITGB5, ITGB6, ITPR1, ITPRIP, JAG1, JAK2, JARID2, JCAD, JPT1, JUP, KARS1, KAT6B, KCMF1, KDM4A, KHSRP, KIAA0319L, KIAA2013, KIF13A, KIF26B, KLK6, KPNA4, KPNA6, KPNB1, KRT17, KRT18, KRT19, KTN1, L1CAM, L1TD1, L2HGDH, L3MBTL2, LAMA2, LAMA3, LAMA4, LAMA5, LAMB1, LAMB2, LAMB4, LAMC1, LAMP1, LAMP2, LAMTOR1, LAP3, LASP1, LAYN, LCN2, LCP1, LDHA, LDHB, LEMD3, LETM1, LGALS1, LGALS3, LGALS3BP, LGMN, LIN7C, LIPK, LMAN1, LMNA, LMNB1, LMNB2, LOC102724594, LONP1, LPAR2, LRFN3, LRFN5, LRP2, LRRC37A, LRRC59, LRRC9, LRRFIP1, LRRK2, LRRN4, LSP1, LY75, LYSMD4, M6PR, MACF1, MACROD1, MAG, MAGEL2, MAML2, MAN2B1, MANF, MAP3K19, MAP3K4, MAP3K6, MAP4, MAP7D1, MAPRE1, MARCKS, MARCKSL1, MARF1, MAT2A, MAT2B, MATR3, MBNL1, MBP, MCC, MCCC1, MCCC2, MCM2, MCM3, MCM3AP, MCM4, MCM6, MCM7, MCMDC2, MDH1, MDH2, MDN1, MEF2A, MEGF6, MEGF8, MEI4, MELTF, MEPCE, MESD, METAP1, MGA, MGAT5B, MIEN1, MIF, MILR1, MIX23, MKNK1, MKRN2OS, MLEC, MMP17, MMUT, MPDZ, MPHOSPH9, MPP1, MRGPRD, MRPL12, MRPL32, MRPL35, MRPL49, MRPS12, MRPS16, MRPS22, MSH6, MSN, MST1R, MTDH, MTHFD2, MTMR10, MVP, MX1, MYADM, MYL12B, MYL6, MYOF, MYT1L, MZB1, NAA10, NACA, NAE1, NAP1L4, NAPA, NASP, NCAM1, NCEH1, NCOA2, NCOA3, NCSTN, NDUFA2, NDUFA7, NDUFA8, NDUFB1, NDUFB10, NDUFB6, NDUFS6, NDUFV1, NEB, NHERF1, NIPSNAP1, NIT2, NKTR, NKX6-3, NLRC5, NLRP4, NME1, NME2, NNT, NOL8, NOMO3, NONO, NPAS2, NPC2, NPFFR1, NPM1, NPTN, NRXN3, NT5E, NTNG1, NTRK1, NUCB1, NUCB2, NUCKS1, NUCLEOLIN, NUDC, NUFIP2, NUP107, NUP35, NUP37, NWD2, NXF1, NXPH3, OAS2, OCIAD1, ODR4, OGDH, OPA1, OR2K2, OR2T5, OR4D6, OR4L1, OR8S1, OS9, OSBPL10, OSBPL6, OSMR, OXCT1, P2RX4, P2RY2, P3H1, P4HA1, P4HA2, P4HB, P4HTM, PA2G4, PABPC1, PABPN1, PAF1, PAPOLA, PAQR6, PARD3, PARK7, PARP4, PBXIP1, PC, PCBP1, PCBP2, PCDHGB6, PCNA, PCNX4, PDHA1, PDHB, PDIA3, PDIA4, PDIA6, PDLIM1, PDLIM7, PDZD8, PEBP1, PFKP, PFN1, PGAM2, PGAP3, PGAP6, PGD, PGK1, PGK2, PGRMC1, PHB1, PHB2, PHEX, PHF5A, PHGDH, PIAS1, PICALM, PIEZO2, PIGT, PIK3AP1, PIK3R3, PIP4K2A, PKD1, PKM, PKP1, PLBD2, PLCE1, PLD3, PLIN3, PLIN4, PLOD2, PLP2, PLPPR5, PLXNB2, PLXNC1, PMPCB, PNPT1, POFUT1, POGLUT3, POLE3, POLG, POLK, PON2, POR, POTEJ, PPA1, PPA2, PPIA, PPIB, PPIF, PPM1G, PPM1L, PPME1, PPP1R11, PPP1R9A, PPP2CB, PPP4R2, PPT1, PRB2, PRDX1, PRDX2, PRDX3, PRDX4, PRDX5, PRDX6, PRELP, PRIMA1, PRKCSH, PRKDC, PROM2, PRPF19, PRPF38B, PSAP, PSMA1, PSMA2, PSMA3, PSMA5, PSMA6, PSMA7, PSMB2, PSMB4, PSMB6, PSMC2, PSMC3, PSMC4, PSMC5, PSMD11, PSMD3, PSMD4, PSMD7, PSME1, PSME2, PSME3, PSME4, PSPC1, PTBP1, PTCH1, PTGIR, PTGS2, PTMA, PTPN13, PTPRA, PTPRF, PTPRJ, PTPRQ, PTPRS, PUDP, PURB, PVR, PYCR1, PYCR2, PYGB, RAB11A, RAB11FIP5, RAB5C, RAB6C, RAB7A, RAC1, RAC2, RACK1, RAD23B, RALA, RALB, RALY, RAN, RANBP1, RANBP17, RANGAP1, RAP1GAP, RAPGEF2, RAPGEF6, RAVER1, RBBP4, RBBP7, RBM14, RBM23, RBM3, RBM4, RBMX, RCC2, RCN1, RCN2, RDH11, REEP5, RELL1, REV1, REXO2, RFPL2, RIDA, RNASET2, RNF185, RNF2, RNF212B, RNF213, RP1, RPL10A, RPL11, RPL12, RPL13, RPL13A, RPL17, RPL18, RPL21, RPL22, RPL23, RPL23A, RPL29, RPL30, RPL35A, RPL37A, RPL4, RPL5, RPL6, RPL7, RPL7A, RPL8, RPL9, RPLP0, RPLP1, RPLP2, RPN1, RPN2, RPRD2, RPS10, RPS11, RPS12, RPS14, RPS17, RPS18, RPS19, RPS2, RPS20, RPS23, RPS27A, RPS28, RPS3, RPS3A, RPS4Y1, RPS5, RPS6, RPS7, RPS8, RPSA, RRBP1, RSPO3, RTCB, RTN3, RTN4, RUVBL1, RUVBL2, RYBP, S100A11, S100A14, S100A16, SAE1, SAGE1, SALL1, SARNP, SART3, SATL1, SCAMP1, SCAMP2, SCAND3, SCARB1, SCCPDH, SCD, SCN11A, SCN3A, SCN3B, SCP2, SDF2, SDF2L1, SDHA, SEC61B, SEL1L, SEMA4B, SEMA7A, SENP6, SERBP1, SERPINA1, SERPINA3, SERPINB6, SERPINH1, SET, SETD2, SEZ6, SF3A3, SF3B2, SF3B5, SFN, SFPQ, SFXN1, SGCD, SH3BGRL, SH3BGRL3, SHANK2, SHMT2, SIDT1, SIGLEC16, SIGLEC5, SIPA1L3, SIRPB1, SKIC8, SLAMF1, SLC12A2, SLC12A4, SLC25A11, SLC25A5, SLC36A2, SLC36A3, SLC38A4, SLC39A7, SLC3A2, SLC44A1, SLC5A11, SLC5A2, SLITRK1, SMARCE1, SNCA, SND1, SNRNP70, SNRPA, SNRPA1, SNRPC, SNRPD2, SNRPD3, SNRPE, SNU13, SOD1, SOD3, SOX4, SPCS2, SPEN, SPINT2, SPOCK2, SPPL2B, SPTAN1, SPTBN1, SPTLC1, SQOR, SRI, SRP14, SRP19, SRP9, SRPRB, SRRM1, SRSF1, SRSF11, SRSF3, SRSF9, SSB, SSBP1, SSR1, SSR2, SSTR4, ST13, ST14, ST18, ST6GAL2, STAT5B, STAU1, STIM1, STIP1, STMN1, STOML2, STRAP, STT3A, STT3B, STX5, STX7, SUB1, SUCLG1, SUCLG2, SUCO, SULT1C4, SUMF1, SUMO3, SUPT20H, SYNCRIP, SYNE2, SYNM, TACSTD2, TAF15, TAGLN2, TALDO1, TAS2R39, TBCA, TBL1XR1, TBR1, TCEA2, TCP1, TEK, TENM1, TENT5C, TENT5D, TEX10, TFRC, TG, TGM2, THBS1, THEM6, TIAL1, TIAM1, TIE1, TIMCC, TIMM13, TIMM8A, TIMM9, TIMP1, TINAGL1, TKT, TKTL1, TLN1, TM2D2, TMED10, TMED4, TMED9, TMEM109, TMEM123, TMEM131, TMEM143, TMEM219, TMEM263, TMEM43, TMEM9, TMPO, TMSB10, TMSB4X, TMX1, TMX3, TNRC6B, TNRC6C, TOM1L1, TOMM34, TOMM40, TOMM6, TOMM70, TOP3B, TOR1AIP1, TOR1AIP2, TOR2A, TP53BP1, TPBG, TPD52, TPD52L1, TPD52L2, TPI1, TPM3, TPM4, TPP1, TPR, TPT1, TRAF1, TRAK1, TRAK2, TRIM28, TRIM71, TSC22D1, TSC22D2, TSFM, TSHZ3, TSPAN8, TST, TTN, TUBA1B, TUBA1C, TUBB, TUBB4B, TUFM, TXN, TXNDC12, TXNDC15, TXNDC17, TXNDC5, TXNL1, TXNRD1, TYRP1, U2AF2, UBA1, UBA2, UBAP2L, UBE2L3, UBE2N, UBE2Q1, UBLCP1, UBN2, UBQLN2, UBQLNL, UBR4, UBXN4, UFD1, UGGT1, UGT1A9, UMODL1, UMPS, UNC5A, UQCRB, UQCRC1, UQCRC2, UQCRH, USO1, USP28, USP32, USP45, USP6NL, USP7, USP9X, VAC14, VAPB, VARS1, VASP, VBP1, VCL, VCP, VDAC1, VDAC2, VDAC3, VIM, VPS13A, VPS13D, VPS37A, VPS50, VSIG10L, VTCN1, VWA1, WAC, WASL, WDR1, WDR17, WDR97, WFIKKN1, XRCC5, XRCC6, YBX1, YBX3, YIPF2, YIPF5, YTHDF2, YWHAB, YWHAE, YWHAG, YWHAQ, YWHAZ, ZBED4, ZCCHC8, ZDHHC11B, ZFP28, ZKSCAN2, ZMAT1, ZNF280D, ZNF354C, ZNF461, ZNF565, ZNF595, ZNF727, ZNF774
Column: mmc6.xlsx-Control_2-Gene
Caption: Supplementary File 6

Genes (1200): AAMDC, ABCA9, ACAA1, ACAA2, ACADM, ACADVL, ACAT1, ACE2, ACO2, ACOT11, ACOT13, ACP1, ACP2, ACP6, ACSF2, ACTB, ACTBL2, ACTC1, ACTG1, ACTN1, ACTN4, ADA2, ADAM10, ADAM11, ADAM29, ADAM30, ADAM9, ADAMTS10, ADAMTS16, ADAMTS9, ADGRF1, ADGRG6, ADGRV1, ADH5, ADPGK, ADRA2C, AGBL3, AGFG1, AGR2, AGRN, AHCTF1, AHNAK, AIFM1, AIP, AK2, AK4, AKAP11, AKAP12, AKR1B1, ALCAM, ALDH18A1, ALDH1A3, ALDH2, ALDH7A1, ALDH9A1, ALDOA, ALG9, ANKH, ANKRD26, ANKRD42, ANKRD46, ANKRD62, ANP32A, ANTXR1, ANXA1, ANXA11, ANXA2, ANXA3, ANXA4, ANXA5, APC, APMAP, APP, ARCN1, ARF4, ARID1A, ARID1B, ARK2N, ARMC10, ARSL, ASAH1, ASB8, ASH2L, ASPH, ASXL2, ATAD1, ATIC, ATL2, ATP1A1, ATP1B1, ATP1B3, ATP2A2, ATP2C1, ATP5F1A, ATP5F1B, ATP5F1D, ATP5ME, ATP5PB, ATP5PD, ATP5PF, ATP5PO, ATP6AP1, ATP6V1B2, AURKB, BACH2, BAG6, BANF1, BARD1, BCKDHB, BDH1, BDP1, BID, BOLA2, BOLA3, BORA, BRD10, BRF2, BRWD3, BSG, BTF3, C20orf173, CACNA2D4, CADM1, CALM1, CALR, CALU, CAMK1G, CANX, CAP1, CAPG, CAPRIN1, CAPZA1, CASK, CAST, CAT, CAVIN1, CBR1, CBX1, CBX3, CBX5, CCDC25, CCDC47, CCDC88C, CCKBR, CCNL1, CCP110, CCT2, CCT3, CCT4, CCT5, CCT6A, CCT7, CCT8, CD151, CD276, CD2AP, CD40, CD44, CD47, CD55, CD59, CD7, CD74, CD81, CDC45, CDC50B, CDCP1, CDK13, CDKN2AIP, CDV3, CEACAM1, CELF1, CELSR3, CEMIP2, CEP162, CEP170B, CEP290, CFL1, CHCHD2, CHCHD3, CHCHD4, CHD1L, CHST2, CHST8, CIMAP1B, CIRBP, CKAP4, CKAP5, CLASP1, CLINT1, CLMN, CLPTM1, CLPX, CLTB, CLTC, CLU, CMPK1, CNBP, CNOT2, CNPY2, CNTLN, COG4, COMT, COPE, COTL1, COX17, COX5A, COX5B, COX6B1, COX7A2, CPD, CPNE1, CPSF7, CPVL, CRB1, CREB3L2, CREG1, CRELD1, CRELD2, CRTAP, CRYM, CRYZ, CSE1L, CSF1R, CSNK2A1, CSRP1, CTBP1, CTBP2, CTBS, CTNNA1, CTNNB1, CTR9, CTRL, CTSA, CTSB, CTSC, CTSD, CTSH, CTSL, CTSV, CTSZ, CTTN, CUL4A, CUL4B, CXCR1, CYB5A, CYB5B, CYB5R3, CYCS, DAAM1, DAZAP1, DBN1, DBNDD2, DBNL, DCAF6, DCAF8, DCST2, DCTN3, DDB1, DDRGK1, DDX39B, DDX42, DECR1, DHODH, DHRS4, DHX36, DHX9, DIAPH1, DIAPH3, DISP3, DLD, DLGAP3, DLGAP4, DMXL1, DNAAF10, DNAH10, DNAH14, DNAH2, DNAJA2, DNAJB11, DNAJC19, DNAJC3, DNAJC6, DNM3, DOT1L, DPP7, DPYSL2, DR1, DSC2, DSG2, DSPP, DTYMK, DUT, DYNC1I2, ECE1, ECH1, ECI1, EDF1, EEF1A1, EEF1A2, EEF1D, EEF1G, EEF2, EFEMP1, EFNA5, EGF, EGFR, EIF1AY, EIF3A, EIF3F, EIF3J, EIF4A1, EIF5A, EIF6, ELAVL1, EMC1, EMC10, EMC3, ENO1, EPB41L1, EPB41L2, EPCAM, EPDR1, EPHA4, EPHA5, EPHA6, EPHB1, EPS8, EQTN, ERAP2, ERBB2, ERBIN, ERGIC3, ERH, ERLIN1, ERO1A, ETFA, ETFB, ETHE1, EXPH5, EZR, F11R, F3, F8, FAF2, FAM114A2, FAM13A, FAM234A, FAM3C, FARSA, FAT1, FCRL5, FH, FKBP14, FKBP2, FKBP3, FKBP9, FLNA, FLNB, FLT1, FOXC2, FOXK1, FOXN4, FREM1, FTL, FUBP1, FUBP3, FUS, G3BP1, GAA, GABRP, GALNT2, GALNT3, GANAB, GAPDH, GATD3, GBA1, GCDH, GCSH, GDI2, GFM1, GFUS, GINS2, GLB1, GLG1, GLRX3, GLUD1, GMPS, GNAI2, GNB1, GNB2, GNB4, GNS, GOLGA5, GOLGB1, GOSR2, GOT2, GP5, GPD1L, GPD2, GPHA2, GPHN, GPR155, GPR179, GPRC5A, GRB7, GRIP1, GRM3, GRM7, GRN, GRXCR1, GSK3B, GSN, GSR, GSS, GSTP1, GTF2F2, H6PD, HADH, HADHA, HADHB, HAVCR2, HCN1, HDGF, HDLBP, HEATR6, HEPHL1, HEXB, HINT1, HIP1R, HK1, HLA-C, HLA-DPB1, HLA-DQB2, HLA-DRB1, HLCS, HMGA1, HMGB1, HMGB3, HMGCS1, HMOX2, HNRNPA0, HNRNPA1, HNRNPA2B1, HNRNPA3, HNRNPAB, HNRNPC, HNRNPD, HNRNPDL, HNRNPF, HNRNPH1, HNRNPK, HNRNPL, HNRNPM, HNRNPU, HNRNPUL1, HNRNPUL2, HOMER2, HPRT1, HSD17B10, HSD17B2, HSD17B4, HSDL2, HSP90AA1, HSP90AB1, HSP90B1, HSPA1A, HSPA1L, HSPA4, HSPA5, HSPA8, HSPA9, HSPB1, HSPD1, HSPE1, HSPG2, HSPH1, HTATIP2, HTATSF1, HTRA2, HUWE1, HYAL2, HYOU1, IARS1, ICAM1, IDH1, IDH2, IDH3A, IDH3B, IDH3G, IFI30, IGF2BP2, IGF2R, IGFBP3, IGFBP7, IGLL5, IL18, IL31RA, ILF2, ILF3, ILKAP, IMMT, INF2, INTS5, IQCN, ISCA2, ISCU, ISYNA1, ITGA1, ITGA2, ITGA3, ITGA6, ITGAV, ITGB1, ITGB4, ITGB5, ITGB6, ITPR1, ITPR3, JUP, KCMF1, KCNA7, KDM6A, KHSRP, KIAA0319L, KIAA2012, KIF11, KIF2A, KIF3B, KIF5A, KIZ, KLHL28, KLK6, KMT2A, KPNB1, KREMEN1, KRT18, KRT7, KRT8, KRT9, KTN1, L1CAM, LAMA4, LAMA5, LAMB1, LAMB2, LAMC1, LAMP1, LAMP2, LAMP5, LAMTOR1, LAP3, LARP4, LASP1, LCP1, LCP2, LDHA, LDHB, LETM1, LGALS1, LGALS3BP, LGMN, LHX9, LILRB5, LIN7C, LIPK, LMAN1, LMCD1, LMF2, LMNA, LMNB1, LOC102724594, LRP1, LRPAP1, LRRC59, LRRFIP1, LRRN4, LSM4, LSR, LUC7L3, LY75, M6PR, MAGED2, MAN2A1, MAN2B1, MANF, MAP4, MAPRE1, MARCKS, MARCKSL1, MAT2B, MATR3, MBP, MCCC2, MCM2, MCM3, MCM6, MCM7, MDH1, MDH2, MED12, MEGF8, MELTF, MESD, METAP1, MEX3B, MGAM2, MGAT4A, MIA2, MIEN1, MIF, MITD1, MIX23, MLEC, MLH3, MMUT, MPDZ, MPST, MRGPRD, MRPL12, MRPL2, MRPL39, MRPL49, MRPS16, MRPS22, MS4A3, MSI2, MSLN, MST1R, MT-ATP8, MT-ND2, MTDH, MTMR8, MTO1, MUC5AC, MVP, MYADM, MYCBP2, MYH13, MYH15, MYL12B, MYL6, MYLK, MYO1F, MYOF, NAA10, NAA40, NACA, NAE1, NAPA, NASP, NCAM1, NCEH1, NCOA2, NCOR1, NCR3LG1, NCSTN, NDST2, NDUFA8, NDUFB10, NDUFS6, NDUFV1, NECAB1, NEIL3, NF1, NFAT5, NHERF1, NIPSNAP1, NIT2, NKX2-1, NLGN4Y, NLN, NLRP4, NME1, NME2, NMUR2, NNT, NOLC1, NOMO3, NONO, NPC2, NPL, NPM1, NPR3, NPTN, NRG2, NSD1, NSDHL, NT5DC4, NT5E, NTSR1, NUCB2, NUCKS1, NUCLEOLIN, NUDC, NUFIP2, OCIAD1, ODR4, OGDH, OLA1, OPA1, OR13C4, OR2T1, OR4C11, OR8G5, OS9, OSBPL6, OSMR, P3H1, P4HA1, P4HA2, P4HB, P4HTM, PA2G4, PABPC1, PABPN1, PAF1, PAIP1, PAPOLA, PARP11, PAWR, PBXIP1, PC, PCBP1, PCBP2, PCDH1, PCDH7, PCDHA1, PCGF6, PCM1, PCNA, PCNP, PDCD4, PDHA1, PDHB, PDIA3, PDIA4, PDIA6, PDILT, PDLIM7, PEA15, PFKP, PFN1, PGAP3, PGK1, PGK2, PGLS, PGP, PGRMC1, PHAF1, PHB1, PHB2, PHC3, PHF14, PHF5A, PHGDH, PHKA2, PHOX2B, PICALM, PIGT, PIK3CA, PITPNM1, PKD1, PKD1L2, PKD2, PKDREJ, PKHD1, PKM, PLA2R1, PLBD2, PLD1, PLD3, PLIN2, PLIN3, PLOD2, PLOD3, PLP2, PLS1, PLXNB2, PMPCB, POFUT1, POGLUT3, POLR3B, PON2, POR, POTEJ, PPIA, PPIB, PPIF, PPL, PPM1G, PPME1, PPP1R11, PPP1R12A, PPP2CB, PPP4R2, PPT1, PRCP, PRDM2, PRDX1, PRDX2, PRDX4, PRDX5, PRDX6, PRIMPOL, PRKCSH, PRKDC, PRPF19, PRPF31, PRPF38B, PRPS2, PSAP, PSMA1, PSMA3, PSMA5, PSMA6, PSMA7, PSMB2, PSMB4, PSMB6, PSMC4, PSMC5, PSMC6, PSMD11, PSMD3, PSMD4, PSME2, PTBP1, PTBP2, PTGS2, PTK7, PTMA, PTPRC, PTPRF, PTPRJ, PTPRM, PTRH2, PVR, PYCR1, PYCR2, PYGB, QRFPR, QSER1, RAB11A, RAB11FIP2, RAB5C, RAB6C, RAB7A, RACK1, RALA, RALB, RALY, RB1, RBBP4, RBBP7, RBM3, RBM4, RCC2, RCN1, RCN2, RDH11, REXO2, RGS6, RHAG, RHOG, RIDA, RNASET2, RNF149, RNF185, RNF213, RNF217, RNF220, RNMT, ROR1, RPA3, RPGRIP1, RPL10A, RPL11, RPL12, RPL13A, RPL17, RPL18, RPL21, RPL22, RPL23, RPL30, RPL31, RPL37A, RPL4, RPL6, RPL7, RPL7A, RPL8, RPL9, RPLP1, RPLP2, RPN1, RPN2, RPS10, RPS12, RPS14, RPS18, RPS19, RPS2, RPS23, RPS28, RPS3A, RPS4Y1, RPS5, RPS6, RPS7, RPS8, RPSA, RRBP1, RSF1, RSPO3, RTCB, RTN3, RTN4, RUSF1, RUVBL1, RUVBL2, RYBP, S100A11, S100A14, SAE1, SAMM50, SARNP, SATB2, SCAMP2, SCARA3, SCARB1, SCCPDH, SCD, SCLY, SCPEP1, SDF2, SDF2L1, SDF4, SDHA, SEL1L, SEMA7A, SENP6, SERBP1, SERPINA1, SERPINA3, SERPINA5, SERPING1, SERPINH1, SETD3, SF3A3, SF3B2, SF3B5, SFXN1, SH3BGRL3, SHISA9, SHMT2, SHOC2, SIPA1L1, SIPA1L3, SKIC8, SLC12A2, SLC12A4, SLC12A7, SLC16A4, SLC25A3, SLC25A5, SLC29A2, SLC3A2, SLC44A1, SLC4A2, SLC4A8, SLCO1C1, SMPDL3A, SNCA, SND1, SNRNP200, SNRPA1, SNRPC, SNRPD2, SNRPD3, SNRPE, SOD1, SOD3, SPATS2L, SPCS2, SPEF2, SPINT2, SPMIP7, SPOCK2, SPTAN1, SPTBN1, SPTLC1, SRP14, SRP19, SRRT, SRSF1, SRSF11, SRSF9, SSB, SSBP1, SSR2, SSR4, ST14, STAT4, STAT5B, STAT6, STAU1, STIM1, STIMATE, STIP1, STK3, STK39, STOML2, STT3A, STT3B, STX7, SUB1, SUCLG1, SUCLG2, SUGT1, SUPT3H, SUSD1, SUSD5, SYDE2, SYNCRIP, SYNE1, SYPL1, SYT3, SYTL2, TACC3, TACO1, TACSTD2, TAF15, TAF1L, TAGLN2, TBCB, TBL1XR1, TCF7L2, TCN1, TCP1, TCP11L1, TENM2, TENM3, TENT5D, TET1, TEX14, TFDP2, TFRC, TGFB2, TGM2, TGM3, THBS1, TIAL1, TIMCC, TIMM8A, TIMM9, TIMP1, TINAGL1, TKT, TLN1, TM2D2, TMED10, TMED4, TMED9, TMEM123, TMEM131L, TMEM263, TMPO, TMPRSS11E, TMSB4X, TMX1, TMX3, TNFSF11, TNIK, TNIP3, TNK2, TNRC6B, TNS1, TOGARAM2, TOMM34, TOMM40, TOMM70, TOR1AIP1, TOR1AIP2, TOR4A, TPBG, TPD52, TPD52L1, TPD52L2, TPI1, TPM3, TPP1, TPR, TPT1, TRAP1, TRHDE, TRIM28, TRIM64, TRMT5, TRPM4, TSC22D1, TSC22D2, TSFM, TSHZ1, TSPAN13, TSPAN8, TSSK4, TST, TTBK2, TTN, TUBA1B, TUBA1C, TUBA4A, TUBB, TUBB4B, TUFM, TXN, TXNDC12, TXNDC15, TXNDC17, TXNDC5, TXNL1, TXNRD1, U2AF2, UBA1, UBA2, UBAP2L, UBB, UBE2I, UBE2L3, UBE4A, UBLCP1, UBN2, UBQLNL, UBR2, UBR5, UBXN4, UFD1, UGDH, UGGT1, UGGT2, UGT1A9, UQCRB, UQCRC1, UQCRC2, USO1, USP47, USP7, VAMP1, VCAN, VCL, VCP, VCPIP1, VDAC1, VDAC2, VDAC3, VIM, VIRMA, VPS13A, VPS13C, VSIG10L, VTCN1, VWA2, VWA5B1, WASL, WDR1, WDR17, WDR89, WFDC2, WIF1, WLS, XIRP2, XKR3, XRCC5, XRCC6, YBX1, YIPF5, YTHDF1, YWHAB, YWHAG, YWHAQ, YWHAZ, ZC3H7B, ZFHX3, ZFR, ZHX3, ZNF184, ZNF208, ZNF326, ZNF346, ZNF394, ZNF426, ZNF454, ZNF615, ZNF683, ZNF804A, ZNF814, ZSWIM1, ZYX
Column: mmc6.xlsx-Control_3-Gene
Caption: Supplementary File 6

Paper: PMC10580047 (part 1 of 6)
